Source: Rummagene, which extracts columns of genes from supplementary tables. Genes are given as human symbols even where the study used another organism, and not in the table's order.

Genes (11): ATP5PF C2 C3 C4A C5 C6 C7 F2 F3 F5 F8
Column: sph004172317st6.xlsx-1-isolate

Paper: PMC5518267
